Source: Rummagene, which extracts columns of genes from supplementary tables. Genes are given as human symbols even where the study used another organism, and not in the table's order.

Genes (10): F10, F11, F12, F9, F2, F3, F5, ATP5PF, F7, F8
Column: 41598_2024_Article_53064.nxml-Table_6-ID; 41598_2024_Article_53064.nxml-Table_8-ID; 41598_2024_Article_53064.nxml-Table_9-ID; 41598_2024_Article_53064.nxml-Table_10-ID; 41598_2024_Article_53064.nxml-Table_12-ID; and 3 more

Paper: PMC11303773
